Paper: PMC6675244
Gene lists read by software from the paper's tables and supplementary files (Rummagene). Names were converted to human gene symbols, whatever the organism studied; row order is not kept.

Column: bmb-52-415.nxml--Upregulated_gene
Caption: sequence 1 expressions to prevent apoptosis of tumor cells in multiple myeloma (28, 29) (**Table 1**)  The target genes of STAT3IL-12IFNβIFNγCXCL10CD80CD86CCL5
Genes (10): HGF, HMGB1, VEGFA, MMP2, MMP9, TWIST1, MMP1, IL6, ZEB1, IL10
